Paper: PMC7691523
Gene lists read by software from the paper's tables and supplementary files (Rummagene). Names were converted to human gene symbols, whatever the organism studied; row order is not kept.

Column: 41467_2020_19782_MOESM10_ESM.xlsx-Figure_3-Unnamed_0
Genes (87): ANPEP, BSG, BST1, CD14, CD180, CD19, CD2, CD200, CD24, CD27, CD274, CD28, CD34, CD38, CD4, CD40, CD40LG, CD44, CD47, CD48, CD5, CD53, CD55, CD69, CD70, CD72, CD80, CD81, CD83, CD86, CD9, CR1, CSF2RB, DPP4, FAS, FCER2, FCGR1A, FLT3, FUT4, GP5, IFNGR1, IGLL1, IL12RB1, IL1R2, IL2RB, IL2RG, IL3RA, IL4R, IL5RA, IL6R, IL7R, ITGA2B, ITGA5, ITGAE, ITGAV, ITGB1, ITGB2, ITGB3, ITGB4, KDR, KLRD1, KLRG1, KLRK1, LAG3, LY86, MADCAM1, NT5E, PDCD1, PDCD1LG2, PTPRC, SDC1, SELPLG, SPN, TFRC, TLR4, TNFRSF13B, TNFRSF18, TNFRSF1A, TNFRSF1B, TNFRSF4, TNFRSF8, TNFRSF9, TNFSF10, TNFSF11, TNFSF4, TNFSF8, VPREB1
